Paper: PMC12455996
Source: Rummagene, which extracts columns of genes from supplementary tables. Genes are given as human symbols even where the study used another organism, and not in the table's order.

Column: jvi.00529-25-s0002.docx-0-Gene
Genes (12): VPS11, CHMP4B, TUBB3, VIM, GALNS, GLB1, BCL2, LAMTOR1, BBC3, GABARAPL1, IL1R1, ARHGAP10
